Paper: PMC6974801
Source: Rummagene, which extracts columns of genes from supplementary tables. Genes are given as human symbols even where the study used another organism, and not in the table's order.

Column: fphys-10-01566.nxml--NHE_isoforms
Caption: the digestive system, including injury repair, infectious diarrhea, IBD, digestive system tumorigenesis, and others. **Table 1**  NHE isoforms, their locations, (patho)physiological impact, and relevant referencesNHE1NHE2NHE3NHE4NHE6NHE8NHE9NHA2
Genes (8): SLC9A1, SLC9A2, SLC9A3, SLC9A4, SLC9A6, SLC9A8, SLC9A9, SLC9B2
